Source: Rummagene, which extracts columns of genes from supplementary tables. Genes are given as human symbols even where the study used another organism, and not in the table's order.

Genes (73): OTUB1 OTUB2 OTUD1 OTUD3 OTUD4 OTUD5 OTUD6A OTUD6B OTUD7A OTUD7B OTULIN USP1 USP10 USP11 USP12 USP13 USP14 USP15 USP16 USP17L10 USP17L13 USP17L15 USP17L17 USP17L20 USP17L22 USP17L3 USP17L4 USP17L7 USP17L8 USP18 USP19 USP2 USP20 USP21 USP22 USP24 USP25 USP26 USP27X USP28 USP29 USP3 USP30 USP31 USP32 USP33 USP34 USP35 USP36 USP37 USP38 USP39 USP4 USP40 USP42 USP43 USP44 USP45 USP46 USP47 USP48 USP49 USP5 USP50 USP51 USP53 USP54 USP6NL USP7 USP8 USP9X USP9Y USPL1
Column: 41419_2025_8038_MOESM2_ESM.docx-0-NAME

Genes (5): CDK6 IGF2BP2 MYC USP9X WWP1
Column: 41419_2025_8038_MOESM2_ESM.docx-2-Gene_Name

Genes (6): CDK6 EIF4A1 ELAVL1 IGF2BP2 USP9X WWP1
Column: 41419_2025_8038_MOESM2_ESM.docx-3-Antibodies

Genes (10): FOXM1 FSCN1 GPT2 HMGA1 LDHA MYC SLC1A5 SNAI1 TAB3 TK1
Column: 41419_2025_8038_MOESM2_ESM.docx-4-GENE

Paper: PMC12500958
